Source: Rummagene, which extracts columns of genes from supplementary tables. Genes are given as human symbols even where the study used another organism, and not in the table's order.

Genes (2263): SLC33A1 IL17RA DHX16 POLR1G CAND1 HSPA8 SGTA HADHB SKP1 SRPK1 CCRL2 TXNIP GGCT DKC1 ULBP1 RPS6KA3 CUL4B NEDD4 KHDRBS1 PBK EIF2S2 TRIM21 RTN4RL2 ACTN4 IARS1 MT-CO2 LYPLA2 LRFN4 CLPTM1 CDKAL1 SMARCA4 SPDL1 PCDH12 ARHGDIB CRELD1 TMEM115 SCAMP3 THNSL1 ACOT7 PRPF38B SLC1A5 XPOT FBN1 PCDH10 NOLC1 MMS19 TTF2 PRDX6 CASP14 TMEM245 FAM171A2 SAGE1 PSMA6 HNRNPU SEL1L UHRF1 CAPN1 AP2B1 ATAD3A FMNL3 HP1BP3 XRN2 DYM SLCO3A1 FAM133B TAOK3 SLC38A1 RRP12 PTRH2 TMEM11 MGAT1 PLD3 DDX18 ENDOD1 CCR7 ERBIN TNPO3 ALCAM LYAR VPS13C LYSMD3 LSAMP PDS5B SMARCA5 SPTAN1 LUC7L3 KRT14 GALK1 ARIH2 GNA12 DNAJB11 PILRA CELSR2 TOR1AIP1 NECTIN1 PLOD1 TRPM2 ALDH5A1 STX4 KRIT1 GALNT7 RMDN1 ATP5PB GOLGA2 ACACB LBR SON ARL6IP4 USP39 RNMT ROCK1 PRRC1 TAPBP MYBBP1A CDH2 CD55 EIF5 FKBP11 HOOK1 VAMP2 NOMO3 NGLY1 NAT10 SLCO4C1 CALU SCAF4 KRT4 PLXNC1 DENR BTN3A3 SMC2 BMP2K RP2 NASP TLR3 CDK6 RAB23 RBM39 EEA1 BLTP1 IPO11 AKT1 CD4 PODXL LYZ RCE1 TAF3 TSPAN14 OLA1 SLC4A8 PDCD4 MGAT2 SLC4A11 MMUT MARK4 NINJ2 STX18 ASPH CCT2 DPP7 DHCR7 SEPTIN7 ACAP1 KIF4A EXT2 HPF1 GSR GOT2 RAB1B PRORP PIKFYVE SCO2 SIL1 NOTCH1 LMBRD2 NKAP RFC5 LMLN EIF5A RPSA NOP58 ATRN HNRNPM TMEM154 ZDHHC5 SLC43A2 PPL FAS RAB5A EIF2B1 QSOX1 IL12RB1 COA3 XXYLT1 CD302 SLC15A4 NDUFS3 TAOK1 SUCLA2 ITGB1 MACF1 POLR2A GIMAP1 NTRK1 TOMM40 FSCN1 MIA3 CLCN6 RFNG TIMM44 JAM3 UTRN RAB10 MTPN EXTL3 FAM114A2 PHF23 RNF213 AKAP8 MCM6 TRIM25 PTGFRN HSPD1 MCCC2 SLC16A1 SAFB ANO6 NCKAP1L PLCB3 TUSC3 MZB1 GBP5 DLST S100A4 SRSF4 PLK1 PLSCR1 TRIP12 ARMCX3 SMNDC1 FAM174A UQCRFS1 CABLES2 SLC39A10 AHCYL1 GCC2 MICB EMC10 UNC13D ATP1A3 XPR1 SCD SPCS2 ACP2 EZR MDH2 VIM BZW2 POF1B TOMM20 ORAI1 KIAA0319L EDEM3 TRIR PCDHGB1 LGALS1 CD109 FKBP2 YIPF1 KPNA2 COX17 SEC22B TLR10 ERP44 MSMO1 PARP1 BTN3A1 TPBG GLO1 KRT77 SRRT TMCO1 LRRC8C BMPR1A CBX5 SMG1 EIF2B5 PPP2R1B EEF1D COX5B SREK1 STOML2 FZD5 CHD8 ENPP4 TNFRSF13C INTS8 HADHA ECPAS DDX46 ANKFY1 AFG3L2 GDE1 MINPP1 CFL1 DHX30 DCD GOLPH3L TFB2M UBTF CALR RPS12 GTF2B MED23 CHM TWF2 SLC12A9 CERS4 ALDH9A1 RBBP6 SRSF2 CCT4 ZPR1 LONP1 NUP88 APOOL PPIB CTSC NUP155 IL27RA HCFC1 NUP210 KDELR1 SUCO TREML2 SLC12A4 UNC45A ALDH18A1 LDHB GNB2 TMEM33 NONO BSG TMEM201 DPAGT1 DSC1 NDUFA5 INTS1 RUVBL1 SLC9A6 FLRT3 PRRT3 DNAJB14 ATP11C HSPE1 SEPTIN6 INTS5 ALDOA SLC17A5 IL2RG SLC25A1 CNGB1 ACP1 CORO1A OXCT1 SCN3A ATP1B3 HUWE1 ABCC4 NACA MYL6 NUP188 CIRSR PDCD6IP NEMP1 HNRNPDL SETX NRP1 USP11 HCST SLC3A2 SRSF7 TNPO2 TMED1 H1-5 PLEKHA2 DOCK2 KCNB1 LASP1 MAK HCLS1 POLD1 DSP PSME2 GCN1 RAP1A ABCD3 GNS PDIA2 PTTG1IP NME1 RBMX2 RAN TAP1 PTPRCAP TMEM94 DDX1 TOMM70 TMEM248 PLXNB1 TAF2 CD99L2 RPS28 RAB21 GGT1 NSD3 HLA-C LYRM7 PRAF2 HDGFL2 IPO5 ATP1A1 CANT1 CSDE1 GNL3 GOLGA7 APH1B GNAS INPP5B CDC42 USP14 JAG1 MCM7 ZMPSTE24 EXOC4 SLC25A11 PUS1 CDHR1 CTNNB1 SIT1 SLC7A5 C2CD5 ACVR1B PLAUR CNPY3 STAG1 HM13 RAB5C XPO1 SLC6A8 PTPRD AP3D1 MYH9 TSPO YARS2 TGFB1 CLASP1 CDK11A TIPRL RAB8A BST1 RB1 MYO18B SLC12A6 AGPAT3 PTCH1 PCYOX1 TMX3 FCHO1 GNA13 SLC38A2 SLK ALDH6A1 H1-2 ABCB7 NENF GPR108 DDX5 CD248 PTGDR2 DIP2B HIRIP3 SLC5A3 SLC25A6 EFNB2 CYBA PCDH9 GPATCH4 GNAI2 WFS1 RAP1GDS1 CHRM3 ITGB4 TCEA1 TMX4 F5 TMUB1 UBE4B PGAP1 BCAP31 PSMD1 RPS2 CEPT1 VARS2 ROCK2 SNX14 ERAP1 CAD NUP35 PPT1 POMGNT2 ETFDH GANAB IFNAR1 PTPRA NSRP1 PPME1 ADAM22 RECQL ITGAL STK26 C6orf89 COG3 MKI67 MED24 GK ATP13A1 TNPO1 TM9SF2 RASAL3 TNFRSF8 ERGIC3 SORT1 KPLCE GPATCH1 RETREG3 TRAP1 CYBRD1 HSPA9 DOCK11 AIFM1 HBB RPL19 PARP14 LRRC57 HSPB1 PEX19 KHSRP SART1 CHST14 THRAP3 ADAM9 DHX9 HNRNPL MST1R CCNB1 PYCR2 PEBP1 EEF1B2 ACVR2B IL32 CCS CYBC1 FKBP4 PDS5A SIGIRR SARDH DCUN1D1 ZW10 DIS3 LRRC38 CD3G SCP2 PXYLP1 NCAPD2 MTX1 ABCF1 PHGDH GALNT1 YWHAQ LAMP1 CCT5 TXNDC5 CD47 PPP6R1 NBEAL2 MCAM RSRC1 PRKCSH GPATCH8 METTL9 VPS13A VAV1 LBH MCAT DGLUCY FASTKD4 LNPK MAP4 AKAP13 ARHGEF6 ELFN2 PRPF6 PSTPIP2 LGALS8 FAF2 GFPT1 PSMA1 ARHGEF1 GOPC LY75 PSIP1 AAAS SEC62 PACSIN1 TTK GBF1 WDR11 ATP1B1 NUP153 RPN1 UBN1 CNNM3 HSPA1A NSF KLC2 MAN2A1 SNAP23 KRT10 CSF1 HTR3C CNOT1 MLEC UBXN7 COX7A2 NCOR2 IL18R1 EMP3 TMEM179B POLR1A CISD2 DYNLL1 PTK7 DNAJC13 RNF167 XPO7 ATP5IF1 TOP2A RGMB SEC16A TCP1 PSME1 NUP205 FKBP5 RFLNB RPLP0 PDIA6 HNRNPA0 TFPI RANBP1 GCSH DNAJB1 RRP1 HLCS TBC1D10B CSGALNACT2 PSMC2 HK1 HMGB1 COX7C STIM1 TECR CHD3 ECH1 GIMAP7 IK ITGB2 IL21R P2RY10 PDHX EXOC8 GPR19 KRT13 STAG2 HSPA4L CACNA2D2 MTX3 ABCC1 PPP1CB CD5 DSG2 SLC4A2 MPP1 ABCE1 SARS2 GAPVD1 MAGT1 SPRY1 TRAPPC3 TPCN1 CANX P3H1 MTHFD1L STK39 SLTM AKAP5 TM2D1 FH FDPS DBNL TRIM8 LCN1 SLC2A9 GMPS CCT8 GPR68 KIF2C MED1 HNRNPH1 PC WDHD1 GOLGB1 ERH ANP32B CD69 NBAS NLGN2 ALDH1B1 VASN THEMIS H4C1 COPG2 PREB ETHE1 DGKA TTC1 HTRA3 RPN2 DGCR2 USP8 ACO2 TFRC SSBP1 TBC1D4 FLG GART C4B BDH1 LRRFIP1 SIDT2 GOLIM4 PRPF8 IGFBP2 FAM20B TMEM67 CDON LSM2 NGFR VTN GPAA1 HRNR RAB35 ATP5F1A RARS2 MPZL1 CD83 MSN PIGN PIGO ATP2B1 TMEM109 SLC39A8 SLC44A2 C11orf24 S100A9 SPCS3 DNMT1 MRC2 BUB3 COG7 EEF1A1 OPRL1 RUVBL2 GAPDH DNAJC9 ANXA7 CD226 FLVCR1 FUS PCBP2 NELFCD DIDO1 THOC1 IFNAR2 PI16 ARHGAP30 NUP98 NUP214 BTAF1 CDS2 ARFGEF2 DNAJC7 BRD2 CMTR1 HAT1 CD53 TIMM23B YWHAE TMC8 PRPF38A SLC30A1 SUCLG1 ABHD12 SRRM2 CHERP DTL RAB11A RBM5 BIRC6 MARCKSL1 ZNF207 HNRNPAB PHPT1 OXSR1 WAPL U2AF2 GSTP1 UBE2V2 FNDC3A SLC9A1 CCDC167 FAM234B CDC5L CA9 RPL4 RABL6 PANX1 H3-3B NPTN UBR5 ICOS LUC7L GDPD5 WDR62 USP10 DPM3 SLC38A10 FRRS1 HACL1 HMGCLL1 IL10RB GPA33 APMAP CCT3 CDC50A SF3A1 STMN1 LDHA RDH11 NF1 ERLIN1 KDM3A SUCLG2 CRNN PGRMC2 SCARB2 EMD SETD5 EPB41L2 EVI2B ANXA5 ALYREF GAK RIGI SLC43A1 TM9SF1 USP7 MYOM3 DAP3 CDH4 SDK2 CFP ATP2B4 HYAL2 PREP CD82 TMEM106B PCID2 CNP PAF1 LTF HSDL1 YIPF5 NOM1 COX15 LYPLA1 KRT33A PMPCB RAB7A SUB1 FLNB RPS27 OAS2 TUBA4A P4HA1 MME KRT6A ATP6AP1 TBC1D15 LEMD3 CHP1 RIC8A GXYLT1 KRT5 POGLUT3 DBN1 KRT16 RPS6 IDH2 PLXNA1 IL6ST SSR3 NCAM2 TRPV2 PAPSS1 CLYBL PUM1 FGFRL1 NDRG1 SMARCC2 TMEM161A SUN2 ZFR ADGRL1 JAK1 MTDH IFT122 ARMC10 TBC1D5 ATP2A3 XYLT1 SLC45A4 CRYZ GGT7 ADCY9 ATP5F1C TPM3 ARFGAP2 EIF3K LRIG2 SAAL1 S100A10 ERGIC1 AEBP1 SMC1A TNFRSF14 SACS LRRC8D DOCK8 DOCK10 DEF6 CSNK1G1 NCAPG LARP1 GCC1 GDPD1 NUP50 PRP4K NOC2L VLDLR DHRS2 TMEM63B RAC1 SVIP RABGEF1 MYD88 CAAP1 BCHE ABCC5 TEX10 SLC22A23 SCD5 DSG1 TUBB GPR84 ARHGDIA SYMPK KTN1 HEATR1 ZNFX1 CD96 CD46 FASTKD1 AGPS C1GALT1C1 RNF114 ACSL4 HIP1R PRDX1 SAMD3 EXOC1 U2AF1 SEC23IP ANXA6 RINT1 HADH OXA1L RO60 HS2ST1 INF2 DDHD1 TMEM165 NHP2 TSPAN7 LMNB1 SGO2 LGALS9C DPEP1 RPL38 EMC1 SIGLEC12 C1orf159 ACADVL TMEM131L HSP90AA1 DPM1 CADM1 RSBN1 STXBP6 C19orf38 NIPSNAP1 EPPK1 CHID1 COMT CTPS1 PRPF40A TOMM5 DYNC1H1 STAT5A NDUFAF7 LPCAT1 PRDX5 MAVS OPA1 LGALS3 CLN5 HFE FASTKD5 TTI2 NUDCD1 MICU1 MCM3 FGFR1 FASTKD2 EEF2 FLT1 HSP90AB1 CUL3 HAX1 NCAM1 SMCHD1 MAN1B1 SFXN1 KRT2 LRP12 CDK3 PTPN1 FABP5 RPS3A RIF1 UFC1 ADAM10 VCP CLDND1 EPS15 TCOF1 GOLM1 NKAPD1 M6PR ATP5PO MBOAT7 NDUFAB1 MYO1C CD84 TSN LRP8 JUP PRKAA1 LANCL2 VAPA RPL11 BCAP29 SLC14A1 KIF11 UNC5C TRPM7 NDUFB5 LNPEP PAICS G6PD ERAP2 ATP5PD SEC63 NSUN2 VAPB CNNM2 SLC7A11 RSBN1L APOL1 APC P4HB CHUK CAP1 ABCF3 COQ5 CD7 NPM1 NHERF1 NT5DC1 SLC7A6 JTB EPRS1 VKORC1 TSPAN4 BZW1 STIP1 SLC20A2 LIN7C CAMK2B GTF2I ACACA TDRKH BPNT2 IFI16 EFR3A IQGAP2 SCN7A MED16 CCAR2 USP9X CLK4 GPD2 HMOX2 DNAJC5 CLTC RFC2 SRI GSPT1 PSMD3 SCAF1 IKBIP AGK SDF4 ITGA5 PLXNB3 COL1A2 OSBPL8 SNRNP200 SLCO4A1 SLC29A1 PTMA CD3D ACBD3 RPL13 MEPCE ARGLU1 PCK2 ELAVL1 SND1 CD8A ACADM ACOX1 BMPR2 EXOSC9 CIT ADCY7 PCMT1 EXOC6 ATP7A FDX1 CPT2 LRPAP1 EEF1G ICAM5 TUBA1B TMC6 PPIA GSTK1 USP47 ITPR1 PTDSS2 DNPEP WIPI2 LRBA RAB2A EPB41 SRRM1 TPI1 HNRNPF XPO5 LUC7L2 LRRC59 CAPNS1 CCDC47 LLGL1 DNAJB5 TTI1 KIF14 CBARP AHSG ERCC3 LGALS3BP RPS9 ACVR1 SPTLC2 EXOC2 CTNNA1 ATP1A2 ARFGAP3 GIMAP2 HSPBP1 KIF5B DARS1 ROBO1 CXCR4 PPM1H MOGS ZC3H18 CYB5R3 STXBP3 CPOX ANXA3 SLC38A9 RANGAP1 IPO7 ACAT1 OCIAD2 AHNAK TGOLN2 LDLR RRP1B RAD21 ACSL3 CKAP5 TMED10 STK10 LAP3 PRR23E USP48 HNRNPUL1 IL1R1 BRD4 DAD1 DECR1 GNAI3 MOB3A LRRC8B PIN1 ATR CISD1 BAG5 MRPS9 PKN2 PBXIP1 RFC3 DEK STT3A CLPX ENO1 APEX1 CD320 RBBP7 ACAA2 HARS2 BCL2L13 F11 JPH1 CPSF2 NLRC3 HSPA5 BNIP3 ANXA1 MDH1 SLC25A25 RP9 AGPAT1 DNAJA1 CCDC134 SCN8A TRA RGS14 ARHGAP45 CHD4 SLC25A5 XRCC5 PRPF19 SEMA7A PVR SLC16A3 OGFRL1 EIF3C ESYT1 TSPAN31 PRKCQ CD37 PLXND1 ITGB7 DCK ITGA3 LPP ECHDC1 SMC3 NIPBL TAGLN2 POFUT1 LMAN1 RAB18 NOP56 MYH10 CDK5RAP3 ICAM3 MICOS13 RBM22 ACTN1 PCCA TPX2 FHIP2B NRDE2 GLRX3 TNFRSF1A HCCS ECI2 RCN1 CHEK2 DHX36 PLOD3 EHBP1L1 TMIGD2 FAM234A NOSIP COX5A CYFIP2 SNX6 HMGB2 PARK7 IMMT NUP85 DNAJC11 TMEM156 ADSL MCM5 AMPD2 ATG9A KCNN4 PPM1L TLN1 JAG2 HRG FADS1 UBE2N CAPZB ALB FLNA HNRNPA2B1 CPSF6 IGSF1 ZC3H4 ADCY3 ANKH CDC6 TNFRSF4 PHRF1 INTS7 SRGAP2 LCP1 UBA52 ITPR3 MSH2 TOP1 MSH6 FAM162A NRXN3 ABHD17B VAMP5 PDXDC1 PTBP1 COQ3 ST3GAL1 APBB1IP GATD3 FAM204A EWSR1 TF LRRC49 ICAM2 HSDL2 SNRPD2 PCBP1 DNAJC10 GEMIN4 UMPS NCSTN SLC29A2 DENND1A SV2A RBM26 SQLE LRFN3 CD151 FEN1 ITM2A TSHZ3 EIF4A1 MELTF PTPRU IDH3A PHF6 SYNE2 PIGT PDIA3 RSRC2 SLC7A1 ANTXR2 MYO1G TKT RRBP1 CD27 BRD3 LCLAT1 POLD3 LCK AURKA SLC1A4 MEGF9 PFN1 POLR1F GALNT6 ATP13A3 VAV3 ERGIC2 PLEC CDH7 COPG1 PRDX2 CADM4 NUDC NCAPH EARS2 IL1RAP GLS NUCB2 L1CAM XYLT2 PNN ADGRA3 ATP6V1H H2BC12 PUF60 THADA ALG6 THOC2 DDX24 NUCLEOLIN SEC61B VDAC1 EIF3A YWHAH RBM4B CMTM6 LEMD2 RPL23 HSPA4 TRMT10C ICAM1 ELMO1 DAG1 KRT1 TPMT DTX3L CLEC12A RPS8 TMEM26 RCN2 NAA15 PARN TPM4 S1PR1 SERINC3 TRRAP CDSN CCM2 ACTB PTGES2 LETM1 KIF2A NUMA1 YIPF3 CACYBP PGM2 ITGAV UBR7 HMGXB4 RNF149 SFN CD247 COG4 APOH LANCL1 P2RY8 CS CRACR2A SLC12A2 UBA6 IARS2 DLAT TIMP1 SYCP1 TSG101 CIP2A MDN1 INPP5D HEATR5B PPIL4 GPI MCFD2 ACAT2 VPS18 SUPT16H HERC1 EFNA3 USP34 UQCRH FIBP LRFN1 CD38 CLINT1 RYK RETREG2 FLG2 COG5 PTPRS CGREF1 GOLPH3 ASAH1 OSBP S1PR4 ATP5F1B GNPTAB PDZD8 KNTC1 HNRNPA3 OR5M3 SPTBN1 ATP2A2 HLA-A RPLP2 PIGG BCAT1 PKP1 AUP1 SLC12A1 SUPT5H ELL AIP ADAM17 TNFRSF25 BRD7 PIP4K2B IL9R RHBDD2 WDR1 SRSF3 ZNRF2 SLIT1 GAS7 MAP3K19 VIRMA TMEM214 IGSF3 DDX55 MRI1 SACM1L SLC5A6 GHDC PKM RAB5B DNAAF5 ETFB PLP2 TMED7 COPB1 USP5 PDHB MT2A CTBP1 ERLEC1 HSP90B1 UBR4 NDUFS1 CTR9 PTPRF AARS2 SF3B2 SMYD3 KCNQ5 SLC25A20 XRCC6 COL9A3 NEO1 FANK1 AKAP1 NNT MOB1B PIN4 STAT3 SMAGP GIMAP5 HNRNPD SLC52A2 GYPC SLC12A7 SLC20A1 HTATSF1 PPP2R2A ATXN10 IL15RA POLDIP2 FERMT3 SERPINB8 WASF2 SEMA4B TMEM63A SF3B4 ODAD2 MTOR TMEM87A ANXA11 RPL17 NCEH1 ACTG2 PHB2 LRRC8A LMNB2 S100A7 RNPS1 TMLHE TARDBP MTPAP F10 PEX11B COLGALT1 MTHFD1 CD6 LIMS1 P2RX4 KPNA3 B3GNT2 FMNL1 RPL34 DHRS7 BRAT1 PIGK SREK1IP1 API5 TMEM237 PEX3 PRRC2C CD99 LRP4 ESCO1 SRP68 DAGLB SLC44A1 RNF150 EXOC5 HSD17B12 PPP3CA TRIM28 LMAN2 ZDHHC6 TRMT1 SLC2A1 GRPEL1 SCAF11 CPD CLCN5 INSR PRSS1 DMKN MRPS31 SERBP1 MFGE8 GLCE SLC35G1 RFTN1 COPA AHSA1 PRMT1 RPS26 SERPINH1 CNBP COG2 SEC31A BTN3A2 SLC35A2 YWHAG MPHOSPH8 SMC4 LARS1 GALNT2 KIDINS220 CD244 DCBLD1 EFNB1 PLIN3 PSAP NHLRC3 NUCB1 GNB4 NARS1 DCUN1D3 CERS2 ATP11B MYORG PPM1G ARHGEF2 CAMSAP1 COL1A1 TIA1 SLC25A3 PLPBP SBNO1 MGAT5 CSRP1 GNPAT BLVRA WDR77 SEPTIN9 RNH1 ESYT2 PECAM1 RPL29 CRKL NEGR1 CRTAP SLC43A3 SF3A2 CABLES1 ANLN SLC44A5 PSD4 HK2 SNRNP70 MAN1A2 NDUFV1 H2AC12 MATR3 PPP1R7 ATP6V0A2 MDFIC KRT7 SPAG5 COG1 SELENOT NCLN CHCHD3 BRD9 DSTN CLPTM1L RELL1 UQCRC2 SLC19A1 ADSS2 GLUD1 PSMA4 PHB1 NRAS CCNY NFXL1 TAP2 TP53 ZCCHC17 MFN2 ORC3 CLIC1 VWA8 KDM3B TBL2 SRCIN1 ZDHHC18 ZMYM2 COG8 SELL TCTN3 RPL36A SRSF11 ITGA2 CD44 PTPN11 IDE SAFB2 YBX1 CLEC4E ARCN1 LGALS7 RARS1 C1orf35 FARSB LTN1 RTCB RAB11FIP1 HDAC1 GORAB DDX3Y TRIOBP SLC40A1 UBAP2L SYPL1 FZD1 KPNB1 IQGAP1 CES3 RPS5 GBA1 SLU7 ITGA6 CYB561A3 RPS17 KRT6B SEMA4A KRT34 RAB27A TBC1D10A SRPRA NCBP1 CD1C LARP7 SLC2A3 PCCB INPP5K ANXA2 DLGAP4 MGME1 BOD1L1 PPA2 FAM3C THYN1 RTF1 ACADSB PTCD3 RNGTT FZD6 ITGA2B HBEGF PTGER4 MTCH2 UBAC2 LAMP2 KIR3DL2 MARCKS LY9 TMED4 SLC39A14 C16orf54 FANCD2 STS SET TNFRSF10D UFL1 UBE4A RPA1 STT3B HNRNPK AARS1 MBNL2 QSOX2 CDK12 PTPRK HSPA13 LAX1 XAB2 NFATC2 GLG1 PTPN6 FAM174C TPR IGSF8 TTC17 CCNK STIM2 USO1 SLC26A6 JAK3 ATG2A PFKP TUBA1C CPSF7 CPNE1 ACSL5 TIMM50 SF3B1 TNFRSF21 KRT17 CFAP44 TIMMDC1 HEXB NRROS ATP5MC1 TUBB4B TFAM EMB NPEPPS UQCRC1 RNF126 PSEN1 COQ9 NDRG3 PRKDC TMEM131 SLC25A24 XPO6 CPNE3 XPO4 TM9SF4 LIME1 SFSWAP SERPINB3 EIF4G1 SCO1 TTYH3 DHCR24 TRABD RPS10 METTL13 YWHAB PDHA1 PRDX3 APOE RHOG ZRANB2 SLC39A6 MFAP3 CCR5 ADAR CLPP TMED9 SPATS2 TGM3 CTHRC1 EXOC6B SERINC5 EIF5B SPN SIDT1 LRRC47 RPL22 DCBLD2 NIBAN1 PRNP CWF19L2 DDOST PHF3 MAP4K4 PLPP1 NECTIN3 RNF40 ITGA4 CSTA CSE1L RANBP2 RCC2 CLCC1 CD59 LRSAM1 DDX41 HYOU1 FASN MCM4 IMPDH2 SLC39A7 MCCC1 FHIP2A CLSTN3 F2R KIRREL2 CYRIB GEMIN5 SLC23A2 FANCI TMEM63C GPR107 SERPINB12 LUZP1 EMILIN2 PCNA PMPCA PPP2R5C ATP6V0A1 RPL24 USP24 CWC22 FIP1L1 IST1 EPHA1 UBA1 DDX39A SNX27 PDPR GNPTG CD28 APC2 GGH ECE1 EIF4G2 PLEKHA5 LAIR1 CAPRIN1 SSRP1 SELPLG ACIN1 SLAMF6 PIEZO1 SPPL2B TMEM117 ABCB10 LRPPRC PSMB3 AP2M1 SCARB1 KRT78 CD3E PCNX3 SYNE1 SSR1 RPL10 TACC1 PFAS STK17B PRSS21 ULBP2 VPS35 KRT84 TMEM9 MFSD6 CLN3 BRAP MAN2B1 VDAC3 EIF3E PSMC1 UBXN4 CNNM4 PDIA4 NAPA CCT6A TM9SF3 ATP2C1 EPHB6 STAT1 ACLY ATL3 PROCR AFDN RPS7 C1GALT1 MESD HACD3 TFR2 GUSB RHOH TMPO DHX15 AQP3 SLC16A7 PRDX4 SRPRB CYB5B HSD17B10 DUT SLC26A2 PRRT4 TOR1A RER1 SERINC1 ETFA U2SURP OSBPL3 ERO1A IGF1R FAM111A RTN4 ACSF3 CEMIP2 PLEKHG4 DLD CXADR MICAL1 NPC1 TYRO3 SRP72 ARG1 MYCBP2 SLC19A2 LARS2 OXNAD1 FKBP8 PTPRC TUFM PDE3B PRKCB MEGF8 EXOC7 NECTIN2 TBCD CDC37 THSD7A DDX23 PPIF ACOT8 NSDHL CAT MAT2A COG6 PKN1 CNST NCR3LG1 PNISR CXCR6 DNAJC3 TRIP11 SFPQ IGF2R HSD17B4 MGRN1 GSN VDAC2 ALG8 F11R SEC24C TOR1B EIF2S1 ERG28 SEC61A1 BRI3BP MRPL39 KIAA2013 GPR174 RAB14 PDK1 PLXNB2 ZFYVE16 CLCN3 NOTCH2 BTN2A1 UGGT1 SCARF1 FDFT1 MRPL4 GNB1 TMX1 TES EIF4A3 SUMF2 DIAPH1 OGDH DHX8 SEMA4D PGK1 TIAL1 CALCRL IPO9 NAIP KRT80 APOB CD48 PACC1 LMF2 AK2 CCNL1 AGFG1 SLC6A6 DCTN4 SCN2A SYNCRIP CCT7 IFNGR1 ATP8B2 TXN ADAM15 SCCPDH NOMO1 ARFGAP1 AP3B1 TGFBR1 SLC4A7 PPP2R1A KRT9 ARIH1 SDHA CXXC1 SF3B3 ARFGEF1 CD58 OCIAD1 DNAJC1 RELT PIP5K1A ZFP42 GFM1 SLC31A1 PLCB1 HEXA DPYSL2 SERPINB10 TNFAIP8 CYC1 GORASP2 MRPS5 HNRNPA1 SCAMP2 NUP93 GMFG CALM2 CD81 L2HGDH SPINT2 ENTPD6 CLASP2 ARSA BANF1 PRKAR1A TGM1 TTN CALML5 EIF4B PAG1 PPIG ITK CD63 NETO1 MTREX DNAH2 ACAA1 DNM2 RGS19 BST2 ZC3HAV1 ITM2C CPT1A GOLM2 DDX17 ERP29 DISP1 RBM25 ZAP70 CSPG5 COPB2 GRB2 MANF FZD2 YWHAZ VAMP8 SMPDL3B
Column: mmc2.xlsx-Complete_TMT_timecourse_data-Gene_name; mmc2.xlsx-Aliases-Gene_name
Caption: localize to the plasma membrane (Figure S1B). The complete dataset is shown in interactive **Table S1**  Table S1. Interactive Spreadsheet of All TMT Time Course Data, Related to Figure 1Interactive spreadsheet enabling generation of temporal profiles of plasma membrane protein expression for any quantitated genes of interest (“Gene search and plots” worksheet). Instructions are included in the spreadsheet. The complete (unfiltered) TMT time course dataset from which plots are generated is included (“Complete TMT timecourse data” worksheet). Protein abundance is depicted on a color scale (red = downregulated; green = upregulated). The numbers of unique peptides, peptides, and peptide spectral matches are shown for each protein, along with ratio counts and variability for each TMT condition

Genes (132): RELT ZC3HAV1 CD244 SUB1 TYRO3 SIT1 PTPRK LRRC8B CD81 ADGRA3 SLC1A5 IGSF8 YWHAB SAAL1 VLDLR ICAM2 ZNRF2 ROCK1 EEF2 CD99L2 CD99 CD5 SEMA4A CHRM3 CD44 RAP1GDS1 LANCL2 SEMA4D F11R PIEZO1 SELPLG SLC39A10 CSF1 TNFRSF21 LRFN4 CYFIP2 SLC39A6 HCST C16orf54 LY75 LAIR1 ATP13A3 CCR7 SLC19A1 LY9 ELFN2 EFNB1 TSPAN7 HSPA4 LRFN1 TNFRSF8 NRXN3 SLC3A2 LGALS8 CABLES1 NECTIN3 SCARB1 SLC5A6 NOTCH1 LRRC8C EIF4G1 JAM3 LAX1 TSPAN4 SLCO4A1 CD248 CD55 PRSS21 SPN TRPM7 CD320 PRRT3 CD28 CD82 IPO5 MPZL1 CD37 SLC29A2 CD83 IPO7 RYK SLC9A1 SLC38A1 FZD6 WASF2 PCDH9 CALML5 CD46 SLC20A1 CD27 IL27RA SERINC5 PTPRS IL15RA SLC7A5 SERINC3 CA9 SLC7A1 CD4 CCT7 TMEM237 ARHGEF2 CDK6 PCDHGB1 NRAS NCKAP1L PTPRF SLC29A1 NCR3LG1 RIC8A HBB SLC40A1 SLC4A7 SLC6A6 NEO1 HLA-A LRP4 FGFR1 NLGN2 TFPI SLC38A2 BST2 EIF2B5 LRRC8D GPA33 TNFRSF1A GAPVD1 NECTIN1 CD47 GART MELTF CD226
Column: mmc3.xlsx-Cluster_35_TMT_and_SILAC_data-Gene_name
Caption: this cluster, which include CD4, tetherin, and HLA-A, represent candidate HIV-1 cell surface targets (**Table S2**)  Table S2. Cluster #35 TMT and SILAC Time Course Data, Related to Figure 1Spreadsheet of time course data for 134 proteins in Cluster #35 progressively downregulated by HIV infection. Protein abundance is depicted on a color scale (red = downregulated; green = upregulated). As well as data from the TMT proteomic time course experiment, additional data from the SILAC proteomic validation time course experiment are also included. Not all proteins quantitated in the TMT experiment are seen in the SILAC experiment (this is typical for replicate proteomic experiments). The number of unique peptides is shown for each protein (TMT experiment) and each time point (SILAC experiment). Most confidence is attached to proteins identified by >1 unique peptide. Gene ontology cellular component localization information is shown for each protein: PM, plasma membrane; CS, cell surface; XC, extracellular; ShG, short GOCC (a subset of proteins with short membrane-specific GOCC terms but no subcellular assignment; Weekes et al., 2012); Mem, membrane. Where blank, no GOCC annotation is available

Paper: PMC4608997
